Paper: PMC9405999
Gene lists read by software from the paper's tables and supplementary files (Rummagene). Names were converted to human gene symbols, whatever the organism studied; row order is not kept.

Column: biomolecules-12-01067.nxml--Gene_Name
Caption: The structures of potential SARS-CoV-2-invasion-related proteins were collected as receptors for the docking calculation (**Table 1**)  Structures of SARS-CoV-2 S protein’s isolated interactionsWWP2NRP1EGFRAXLHAVCR1ACE2WWP1CLEC4MCD209TMPRSS2
Genes (10): ACE2, AXL, CD209, CLEC4M, EGFR, HAVCR1, NRP1, TMPRSS2, WWP1, WWP2
